Gene lists read by software from the paper's tables and supplementary files (Rummagene). Names were converted to human gene symbols, whatever the organism studied; row order is not kept.

Genes (12): YAP1, PIK3C3, NMNAT1, CENPA, METTL16, NSUN2, CCNE2, MRE11, AXIN1, NUCLEOLIN, DCBLD1, NUSAP1
Column: ijms-26-11278.nxml-Table_2-Name

Paper: PMC12692379
